Paper: PMC5428343
Gene lists read by software from the paper's tables and supplementary files (Rummagene). Names were converted to human gene symbols, whatever the organism studied; row order is not kept.

Column: 41598_2017_Article_87.nxml--Gene_Symbol
Caption: °C for 1 min. The target genes and primer sequences are listed in Table **3**  Primer sequences used for qPCR amplificationGAPDHALPOCNOPNBSPCOLIRunX2OSXBMP2C/EBPaAP2LPL
Genes (7): BGLAP, BMP2, GAPDH, GTF3A, IBSP, LPL, SPP1
